Paper: PMC11638432
Source: Rummagene, which extracts columns of genes from supplementary tables. Genes are given as human symbols even where the study used another organism, and not in the table's order.

Column: 43556_2024_227_MOESM1_ESM.pdf-0-Gene
Genes (16): CCL20, CCR6, CD163, CD68, CD86, GAPDH, GSDMD, IL10, IL4, MAPK1, MAPK3, MLKL, MRC1, PTX3, SQSTM1, TFRC
